Paper: PMC6236297
Source: Rummagene, which extracts columns of genes from supplementary tables. Genes are given as human symbols even where the study used another organism, and not in the table's order.

Column: mmr-18-06-5361.nxml--Region1_gene_position
Caption: by filtering criterion of above 20 supporting reads, including 2 inversions and 19 translocations (**Table IV**)  Predicted chromosomal rearrangement detected by FacteraHFM1CTD-2144E22.5MTRNR2L9AL445665.1MAN1A1PLEKHG4BZNF92NOTCH2CNTNAP3BDLG2OR4C46FAM182BPPP4R2
Genes (12): ANO3, CSNK1G3, EFHB, NEMP2, PHKB, PLPP2, PMF1, ROCK1, SOX14, TRIM48, UNC5B, WDR74

Column: mmr-18-06-5361.nxml--Fusion_sites
Genes (9): CNTNAP3B, DLG2, HFM1, MAN1A1, NOTCH2, OR4C46, PLEKHG4B, PPP4R2, ZNF92
